Paper: PMC11958187
Gene lists read by software from the paper's tables and supplementary files (Rummagene). Names were converted to human gene symbols, whatever the organism studied; row order is not kept.

Column: fendo-16-1554617.nxml-Table_1-Myokine
Genes (12): ANG, BDNF, FST, TRIM72, TNFRSF11B, FGF21, APLN, MSTN, SPARC, ADAMTS9, MMP2, IL6
